Source: Rummagene, which extracts columns of genes from supplementary tables. Genes are given as human symbols even where the study used another organism, and not in the table's order.

Genes (143): ABCC1, ABL1, ACHE, ADCY1, ADCY5, ADH1B, AHR, AKR1B1, AKR1B10, AKR1C1, AKR1C2, AKR1C3, AKT1, ALDH2, ALK, ALOX15, ALOX5, ALPL, APP, AR, BAX, CA1, CA12, CA2, CA9, CBR1, CCL5, CCNA1, CCNE1, CCNE2, CCR4, CD4, CD81, CDC25A, CDK1, CDK2, CDK6, CHEK1, COMT, CXCL8, CYP17A1, CYP19A1, CYP1A1, CYP1A2, CYP1B1, CYP24A1, CYP2A6, DAPK1, DPYD, EGFR, EHMT2, EP300, EPAS1, ERG, ESR1, ESR2, ESRRA, F2, F2R, F7, FABP4, FLT3, FPGS, GART, GDA, GLO1, GSK3B, GSTA1, HPGD, HRAS, HSD17B1, HSD17B2, HSD17B3, HSP90AA1, IGF1R, IGFBP3, IKBKG, IL2, KCNH2, KCNMA1, KDR, KLF5, MAOA, MAOB, MAPK14, MAPT, MMP12, MMP13, MMP2, MMP3, MMP9, NCOA1, NCOA2, NOS2, NOS3, NOX4, NR1H2, NR1H4, NR3C1, NUAK1, ODC1, PARP1, PGR, PIK3C2B, PIK3CG, PIK3R1, PIM1, PLAA, POLB, PPARG, PPP1CC, PREP, PRF1, PRKACA, PRKCB, PRSS3, PTGS1, PTGS2, PTK2, PTPN1, PTPN2, PTPRF, RARA, RELA, RPS6KA3, RRM2, RXRA, RXRB, RXRG, SCD, SFRP1, SLC11A2, SLC16A1, SMAD3, STS, TERT, TNFRSF1A, TOP2A, TTR, TUBB2B, TYR, VDR, VEGFA
Column: Data_Sheet_1.docx-1-Gene
Caption: the compounds’ ADME properties including oral bioavailability (OB ≥ 30%) and drug-likeness (DL ≥ 0.**1**)  Click here for additional data file

Paper: PMC6304355
